Gene lists read by software from the paper's tables and supplementary files (Rummagene). Names were converted to human gene symbols, whatever the organism studied; row order is not kept.

Genes (14): LAMA2, LAMC1, NID1, LAMB2, LAMB3, COL4A2, LAMB1, COL4A5, LAMA5, HSPG2, AGRN, NID2, COL4A1, LAMA4
Column: jci-135-187868-s269.pdf-0-Protein

Paper: PMC12404760
